Paper: PMC13617697
Gene lists read by software from the paper's tables and supplementary files (Rummagene). Names were converted to human gene symbols, whatever the organism studied; row order is not kept.

Column: 12933_2026_3267_MOESM1_ESM.docx-1-Gene
Genes (18): ACTB CCL2 CD68 CD80 CD86 CYBA CYBB F3 GAPDH GLP1R ICAM1 IL10 IL1B IL6 MRC1 MSR1 SLC5A2 TNF

Column: 12933_2026_3267_MOESM1_ESM.docx-1-Protein
Genes (14): CCL2 CD68 CD80 CD86 CYBB GAPDH GLP1R ICAM1 IL10 IL6 MRC1 MSR1 SLC5A2 TF

Column: 12933_2026_3267_MOESM1_ESM.docx-2-Target_protein
Genes (6): CD163 CD86 CYBB GLP1R NLRP3 SLC5A2
